Paper: PMC12721125 (part 50 of 164)
Source: Rummagene, which extracts columns of genes from supplementary tables. Genes are given as human symbols even where the study used another organism, and not in the table's order.

Column: peerj-13-20467-s006.xlsx-c5_go_v2023_2_Hs_symbols-Unnamed_121
Genes (1301): C5AR1, TRERF1, S100A8, COL16A1, SV2B, CCDC8, GPR37L1, EP400, FBXO2, CMKLR1, NHLH2, TFF3, LURAP1L, HGSNAT, FKBP10, POLG, FPR2, GRB2, PLAAT1, SH2B1, CSNK1A1L, DLX1, TCAF2, SV2A, HESX1, TRPC3, NETO2, CATIP, POPDC1, OR13J1, PDILT, CNGA3, SPTA1, DNAJB9, MBOAT7, TFDP1, CPZ, RBM22, MYO1F, UPF2, RAB13, PIK3C2A, NT5DC2, PPIH, EVL, CTSL, CCDC88A, PIP4P1, SNCA, MEGF9, IGF1, H2BC17, PTPN11, PLAUR, DPF3, KBTBD7, EIF3I, ENGASE, SUMO3, GRP, BMP7, SPATA2, HEXIM1, RUFY3, UNC13A, EEA1, KCNIP1, CHMP5, PRM2, MCM10, CCDC154, LRRC7, BCL7B, APOA5, PTAFR, SKIL, IL4R, CFC1, CEP57, NPM1, BCL2, LILRB1, CDKL4, F2, EIF3F, DNAJC3, TRUB1, RAB11FIP5, BMP4, CDH26, KSR1, GRHL2, CDC14A, FOXF1, CTU2, KRT8, CALR, IL18BP, BCAP31, MIP, TSC1, RPL5, OR1B1, MTRES1, NUPR2, FMR1, GPD1L, SMAD5, FOXP1, ENPP7, CLDN25, PPP1R3A, GPR137B, FGL2, DNAH5, PGAP4, GHSR, CDK16, CTNS, SLC43A2, CHEK1, CPEB1, DIXDC1, GSK3A, HASPIN, NRCAM, SPG11, PKD2, DAZ3, WNT4, PDE4B, ERBB3, KPNA2, RABGEF1, IGF2BP1, EHMT2, NR1H4, ARL1, MOGAT3, RAP1A, BAIAP3, NCKAP1L, POU4F2, DAB2, CDK6, CAPRIN1, CPA3, TCAP, SEMG1, RNF19B, FOXH1, ARHGAP6, COPS9, SERPINE1, SDE2, LATS1, CHMP3, BSG, STX18, PRKG1, CBL, MYG1, HVCN1, SNF8, BACE1, SCRIB, CDK5RAP3, PCSK9, CHCHD4, FAM107A, SYK, DAB2IP, EXOSC3, PDCD6, CLCNKB, BEND3, CD244, SLC26A11, GNAI2, RS1, GABRG3, CD24, TSG101, THBD, WHRN, PI4KA, STC1, PTX3, ME1, PMAIP1, CD80, SLC30A3, CILP2, JAK2, CPLANE2, CENPP, SMCP, CD81, PTPN1, SYNE1, DEUP1, ZC3H12A, MALT1, EDN3, PPP1R13L, MMRN2, BRAF, SPINK2, POC5, STON2, SEMA6A, HYOU1, JAG1, HNRNPC, ITGB1BP1, PRKX, ETHE1, GRIA1, LTF, DCN, DCDC2, SLC20A1, ATP6V0E1, PSMG1, CLRN1, KCNJ4, HGS, SMO, RNMT, NAP1L1, PPP3R1, YAP1, MEIS1, EIF6, MED26, CYGB, SH3GLB1, CNST, SLC4A4, OR1N1, PDE4A, USP16, CHKA, ZNF358, KCNQ5, CAPN11, CDH20, KCNJ16, NSUN5, IL16, CD3E, MARCHF7, DCTN1, EPHX2, CORO1A, RELN, GAD1, CELA2B, FGF23, PON1, TRAF6, DNAJC30, PCSK1, AJUBA, LAMTOR3, CLU, MLXIPL, CORO1C, IGF1R, INPP5F, CTDP1, UGGT1, NDUFC2-KCTD14, CCL3L3, EPS15, FDXACB1, PTGS2, PRKCE, IL36R, PARP2, MTMR2, DDRGK1, CALCRL, CPNE9, RAD18, SLC4A7, IL4I1, PTPRC, BICD1, SACK1D, MYH9, TERB2, DNAAF1, IFNB1, SLC9A2, NR1D1, PRDX2, CDH12, DAG1, CXCL5, IFNA7, PPP2R2A, HTATSF1, PRDX5, GLMN, SNAPIN, SIPA1, ICOSLG, EIF2B5, CHMP1A, TOX, LARGE1, HIC1, CD46, SLC6A18, TPD52L1, SLC18A1, ENO1, TNNT3, DYNC2I1, RRAGC, ATAD2, CLK2, SLC30A5, UBE2L3, CD2, TRIM28, SLC6A3, SMCR8, MBTPS2, ECI1, PINK1, CD40, UCN, SCN10A, NKX2-2, GPR158, HTR3D, FA2H, EGFR, GNAT2, LDLRAD4, ASPH, POLQ, MDK, LRPPRC, BOK, BMAL1, PKHD1L1, LEP, P2RX2, GATA3, NEB, ORC4, CA2, CAMSAP3, IDE, MBD3L2B, IL6, PIK3C3, MITD1, NCOA3, GATA4, ESF1, PROX1, VIT, NPR2, PITPNM1, EAF2, GLI3, CCKAR, NTRK1, DVL2, CCL23, F2RL1, DAW1, BRCA1, NEFL, CLTC, KNL1, EPHA4, NF1, ELF1, TPPP3, NR2E1, NR0B2, SYT9, ARFRP1, GSK3B, CTPS1, DSTYK, CLN3, NPY, ATXN7, NHERF1, IGF2BP3, ITGB1, BIRC3, NFATC2, NPNT, MYOZ2, PKHD1, ATP5MC2, TNNT2, RAF1, SLC9A3, OPN1LW, NPEPPS, FADD, PSMD9, ERCC2, KCND2, LIF, UGT2B11, FBXL7, INHA, HOXA5, FBXO3, CD200R1, WDR1, CLIC1, ALG1, RNF19A, SPINT2, RAB10, SAE1, CBX6, NDUFA1, BTC, CCT8L2, DHX16, CGAS, SRC, BAX, NDUFB9, CASR, XYLT1, CCDC62, CCT8, MR1, PTPN2, CD28, SEMA3E, IRAK4, GRK2, SLC12A3, IQGAP1, ENO4, MYC, PYCARD, KALRN, SULT1B1, EN1, COX11, VPS11, CCDC88B, TSEN2, PLK1, BDH1, DEAF1, HDAC1, CACNA1G, GHRHR, TRA2A, HNRNPH3, ENY2, CCL19, ASRGL1, TSEN34, NOD2, SLC25A23, SCG2, IFT52, SMG6, ELAC2, NDUFAB1, DYNC1I1, TMEM64, MSX2, GTF2H2, MYADM, GPR143, IFNG, SHLD1, ZP3, ATP6V1A, PLEKHA3, FBXO22, IVD, IFNL1, TREX1, DLGAP3, PLD1, PTEN, FZD4, CCDC85B, SOX11, PHLPP2, OLIG3, SORCS3, SOX2, WIPI2, NLGN4X, MBOAT1, PRNP, FGFR2, ELN, NDUFV1, PRELID3A, CCDC88C, NCAPG2, RFT1, GADD45A, DHX33, XCL1, NANOS2, EPHA1, SLC8B1, SYT10, STAT5A, PARD6B, SLC39A6, CAV3, NPPA, GBA1, CDCA8, CPT1C, ANKZF1, CXCR3, PSME3, NDP, CDH5, MPHOSPH9, TRIB3, XPO1, KCP, VPS35, LGALS3, MTM1, DHX9, CATSPER2, HSP90AA1, BLM, ATP13A4, FAIM, CNR1, RAB25, SLC17A3, CETN3, SLC12A6, GPIHBP1, SEZ6, ZNF502, WIZ, INPP4B, IL12B, HSF1, TOP2A, FLNA, MYMK, PTN, NDST1, IL4, SARS2, SOX9, NCBP2, HYAL1, RBMY1F, MAGEA3, CAMSAP2, BMERB1, BRMS1L, PLAC8, MLST8, YY1, PRRT2, FAM81A, UBE2D1, SNTA1, OSBPL7, CHRNB1, ILRUN, MT1X, STK36, DOK5, BECN1, MSH3, DGAT2, CCL11, CLDN18, CTTN, NFX1, MDM4, CDKN2B, RAB3A, MRPL40, BIN2, FMN2, HLA-E, LOXHD1, ZFPM1, RYR2, FSCN1, SLC9A1, UQCRB, FBXL19, MGAT5, NHS, PRXL2A, GOLPH3L, SGMS2, GH1, MARF1, PRR16, RPS16, LRTM2, IP6K1, CHTF18, NPPB, TLR9, FAM13B, RBMX, TP53BP1, CDC6, MT-ND4L, HRG, NDE1, BUB3, MTA1, PDE4DIP, EDC4, BLOC1S2, XRN2, CAV1, DCTN4, EPHA8, TLN1, IL6R, FGF1, CXCL12, ATP6V0A4, YIPF5, DUSP22, SKI, KASH5, CATSPERT, CFAP54, THBS4, DEFA1B, CTCF, APOOL, TTC8, GNB3, ADK, CLECL1, IL34, ITPK1, ATXN3, TBCD, DEFB114, SERPINB13, TBX5, UCHL5, HSPA5, MAP3K3, NAGLU, SRI, HELLS, CRKL, HSD17B12, COLEC11, GCSH, KIF7, CST2, LIPE, BEX1, CIITA, SI, DLG1, NDST2, PPARGC1A, MTMR7, OR2AP1, RAN, F2R, OGFOD2, PFDN2, C21orf91, MAPK8, TPM1, TRDN, NEXN, HERC5, DRD2, STN1, HOXB7, APP, ZUP1, KDELR1, SMARCC2, ZBTB16, ZDHHC17, BRINP1, ARL3, VEGFC, PCOLCE2, NUP133, DRG1, EPHA2, ITGA7, GJB2, PML, CD79B, GCK, CHRM2, MIXL1, ITCH, HHIP, CXCL9, SLC25A31, CBFB, MMP2, ZNF276, DEPDC5, PPIA, PROM1, FHOD3, SERPINB3, NSMCE1, SLC26A6, TWIST1, CEP164, TTC36, RBP4, MIF, COL8A2, RACK1, RIC8B, FRMD4A, CD38, YTHDF1, TDO2, SLIT2, LYN, NR1D2, GLI1, CCN3, FXR2, MAPK1, IL11, SLC4A3, HLA-A, SIX4, TSPY2, KDM6B, SESN2, BMP2, MRTO4, ERC2, LCAT, PCM1, USP46, NT5C2, RB1CC1, GREM1, EIF3D, ATF5, CAPN10, PGM2, RPF2, TAB2, TRAF3IP2, PLCE1, FTO, PNPLA7, ALDH6A1, CPLX3, MYD88, RASL11B, RIPOR2, SORL1, ARHGEF10L, FCN3, TCOF1, TIMELESS, CACNG4, XRCC5, ITIH2, PGM5, PNPT1, BBS4, PGK1, RARA, PITX1, PIN1, BKGD, CTSC, REM1, GCG, TIGAR, CYBB, CYP46A1, NAA35, KCNJ8, HDAC2, QARS1, TP53INP1, GARIN5A, CEP43, CSRP3, IFT88, PDRG1, NEFH, ATPSCKMT, GCGR, ATP6V0C, RHNO1, ZDHHC18, APOBEC3B, TENT4A, IGSF11, TACC3, ATP6V1D, SNX1, RGS4, CD74, SLC6A1, SYT1, USP47, EP300, YEATS4, NFKBID, MSTN, IL20RB, IFNL2, MCPH1, NFKBIZ, FSCB, TMBIM1, MKS1, TGFB3, CDK12, CHRNA9, GOSR2, BTNL8, CLEC7A, SLC17A5, LFNG, ERCC4, B4GALT1, IFT56, DAPK3, BHLHE41, GPR108, SEC61B, XIAP, MKKS, NUPR1, POM121L2, TAFAZZIN, PPP3CA, WNT5A, PRTN3, AZGP1, KCTD11, PIWIL2, SALL1, IL10, QPCT, SCP2, SORT1, TMEM38A, PIP5K1C, CX3CL1, SPTBN1, ATP13A5, C1QL2, SCN1A, PRSS55, CAP1, SOCS4, EGF, ROBO4, GPR65, GSPT2, IL1B, INPPL1, HABP4, CTLA4, LARP7, BMP2K, COX6A2, GPER1, TCEA1, HLA-C, KCND3, IL12RB1, ITGA3, PDCD10, SIRT2, IDO1, CXCR4, HAS1, FGR, GPR68, SEMA4F, LRP6, FBLN1, POLDIP2, HSPB2, CLEC16A, FTL, CTDSP1, LGI1, STARD3, UBASH3B, ASXL1, ERCC6, CAPG, PCMT1, HLA-DQB2, MICOS13, INPP5K, CACNA1D, BTRC, NPS, TULP1, FNDC3A, MTMR1, SLC5A11, BUB1B, NCDN, BDKRB1, CCL2, LSM14A, CRYBB2, ATP6V1F, GPX1, CDON, CLEC3B, TAF11L7, CYP4F2, SLC35A1, HDAC3, ZNFX1, AXL, SLC3A1, PPARA, HMOX1, NANOG, HAUS5, CCR10, EZR, BMF, PLS1, HSPA2, LRRK2, HDC, PRUNE1, CROCC, TJAP1, PRKCQ, RHOA, CYP2C9, NCF1, RGS2, ZMPSTE24, CPTP, GRIN2A, CASP1, MED1, PRDM1, EEF2K, PRLR, CHRFAM7A, FZD1, GJC2, RPS6, GSDMC, TNFSF13, PRKAR2B, GABRA2, LLPH, CD200, NLGN3, GPR179, RBPJ, SLC22A6, TP63, TLR6, IL1A, RNF43, USP49, PCK2, RARS2, C9orf72, COL19A1, DOCK1, CCL21, CHRNG, DGKQ, ARHGAP8, PIERCE2, RAB40A, MAPK3, SPAG11B, SPTY2D1, PNPLA8, ATG9B, CLEC4E, MAPK8IP2, JAM2, METTL3, KDM1A, WASF2, KIF13B, CX3CR1, ITGA2, SFRP1, WASF3, NLRC4, CYP11B1, SCNN1A, INS, INSR, CHPT1, BBS10, SLC8A2, ARPC5, DMTN, GCNT4, SMPD4, PAIP1, ATP11B, MMP14, PDZK1, DPRX, MACF1, STX8, DLL1, SIRT5, INCENP, FHL2, EHF, PDK4, CD5, CREB1, KRTAP19-1, TRAPPC8, CBX3, CSPG5, PIK3CB, CTNNB1, USP53, POLD1, EIF2AK2, RPTOR, GAS6, TREM2, SHH, EDN1, BPIFB1, FABP3, HAPLN1, ATP2B1, CDKN1C, PKNOX1, NSD2, SMPD3, SLC1A1, HAND1, TMEM63C, TMEM165, MED11, DTL, PARP9, KIF5B, SBDS, CRK, TOMM34, IL13, MYO1G, MTX2, SCN2A, HNF4A, PAFAH1B1, FAM91A1, CALCR, UBXN7, PRKCG, ATP6AP2, CBX4, FYN, TRAF2, RECQL4, EXT1, SVIP, CAMK2N1, TCF7L2, CARD9, SPMIP10, NEU4, ARRDC1, MFSD12, SOX10, SLC25A5, MEGF8, PWP2, TGFB1, HTR2B, GDF5, DDIT3, CDK1, CDK9, KCNJ2, CHMP6, CCNB2, IL7R, CASP2, CREBBP, TAF9, COL5A2, ATP2C1, SPDYA, SPPL3, KLK8, ORC6, CENPF, CEMIP, VPS36, TIPRL, SEMA5B, LRRC52, RECQL, FGF2, MOSPD2, EBI3, RUBCN, SPI1, DNASE1L3, EPHA3, IDH3G, PCDHB2, ASAH2, AUTS2, RAD21, FCHO1, LIG4, SLC25A41, ZFAND2A, TIRAP, MYH2, DUSP2, GPAT2, CHRNA10, ITGB3, MTR, PTK2B, CCL1, DYNC2H1, COL3A1, KIF3A, HLA-DQB1, RGCC, HEXA, STK39, KCNK2, MAD2L2, CACNA1S, ATP2B4, SLC16A11, EEFSEC, SETX, BTK, RAB3GAP1, GZF1, MME, CGGBP1, CHP2, ITSN1, FNTA, NFKB1, PTPRO, TNFAIP6, CDC14B, HEMK2, ARX, KIF1C, GBGT1, MTDH, GRM7, DNAJA1, RASAL1, GBF1, SIDT2, MED22, PCSK1N, SUMO1, MRNIP, NBN, CDKN1A, PGLYRP4, SLC20A2, ATP6V1C1, OVOL1, WNT7B, MEI1, AXIN1, DOC2A, GCM1, DUOX2, NOP2, CPT1A, RHOD, IER3, CXCR1, RPL31, P2RX6, LIMD1, NALF2, SNX27, KANSL1, OR9K2, PARK7, MAD1L1, HK1, SERPINB7, EXOSC4, WNT3A, NAP1L2, GAL3ST3, SLC6A14, CDC42EP4, ITGA2B, TRIM15, CACHD1, FOXF2, DUSP29, CD151, RELA, JPH4, RICTOR, CHRNA3, GRIA4, BMP6, SLC5A10, BHLHA15, SMPD1, ELOB, HTRA2, STRADA, LAT2, TICAM2, RUVBL2, FUT6, DTX2, RAB44, PNPLA3, KDR, CCDC40, HAAO, DNAH11, NUAK1, ISL1, STXBP4, UPRT, RDH10, LHFPL2, TOMM6, TRPV4, STAU2, SLC5A3, H3-3B, KIAA1586, CLEC6A, CHMP2B, TMEM198, CLCN6, NKX3-1, MAP1S, RHOQ, BLK, TBCE, CACNG8, SP3, PIK3CG, PLG, BRSK1, RANBP17, MYH13, GALNT6, PNKD, TEX14, HIF1A, TOPORS, TRAPPC2B, RPL24, APOBEC3H, CCL3, DMAC1, FMNL1

Column: peerj-13-20467-s006.xlsx-c5_go_v2023_2_Hs_symbols-Unnamed_122
Genes (1306): IFNA8, DRG2, SIGLEC1, NKX2-2, FANCA, MAD2L1, SLC4A8, POLDIP3, SLC9A3, FABP7, YAP1, GFI1, IL4I1, ROCK2, CLN8, CDKN1C, CCL4, POLG2, BMPER, GCNT1, KBTBD8, SUMO2, SERPINB8, TMEM9, CD160, SLC16A12, NDST3, CPEB2, SLC25A33, CDH22, IYD, PPM1E, IL4R, DAG1, CPT2, THBS1, FOS, PON1, PRDX5, CNR2, PFN4, RAB5C, SLAMF1, OR14A16, PAX2, CXCR4, CNR1, CRIPTO, REST, PRLR, ASCL1, DYNLT1, DHCR24, LILRB1, HEXIM2, RHOU, CHMP3, KDM3B, KANSL2, APRT, SNF8, RAP1B, SLAMF8, IL12B, NPRL2, LIMK1, RAD50, RPS17, KIT, DNAJA1, RPUSD1, OVOL1, DACT3, F2R, BRINP1, MUSK, TLR8, KDM7A, CLDN3, CTSD, PHKG2, CEACAM1, CCL7, STAP1, HLA-F, ALDH8A1, ATP7A, SULT2A1, BRMS1, DEDD2, HOXA10, MEDAG, CLEC4F, CDC14B, GABRA3, LRRK2, DKK1, LAMTOR4, GABRA2, COX6B1, INSR, FBXO25, CTSG, MED14, CEP57L1, TRAF6, TNC, CIMIP2A, LYST, AQP8, KIF3B, TSGA10IP, ATP6V1E1, PSME3IP1, ZEB2, AKR1A1, NCF1, NEUROG3, ITGA4, GPR4, RPS6KB1, POLD3, TIFAB, SYK, MALT1, CELA3A, FGF8, SPATA2, P2RX3, PTH, SLC5A2, HAPLN2, MAP1LC3A, FBLN2, STRADB, LBR, FTMT, SHLD2, YIPF7, CRYBB3, CHRNB1, CCR1, MYMX, ETFA, PMAIP1, BPGM, COL9A1, FBLN1, BACE2, MT2A, ZBTB7B, UQCRH, XCL2, CCL19, CPEB3, BORCS5, DNM1L, UCMA, SKI, S100A9, FBXO32, KSR2, NOP53, AZI2, GSKIP, LYPLA2, KCNS1, OPN1MW, WNT1, EPHA7, TERF1, EIF3J, HNRNPD, FIGLA, DOK6, PGAP1, TOPBP1, ITGA2B, MTA2, LATS2, SRI, METTL22, SPRY2, ARHGEF11, TICRR, SOHLH1, FGF18, BBC3, GDI1, SDK1, MMP9, GORASP1, TMED2, CDKL5, NDEL1, TCEA2, TNF, CDKL3, SYNDIG1, KCTD12, NAV3, HDAC3, HYAL1, ST14, FSHB, CHRNB2, FMR1, OR9Q1, PTAFR, CRIM1, NDUFA10, BTBD9, UBE2N, NANOS3, MCRS1, MICU1, HPS4, PIK3C3, IL2, SYT4, TMF1, PPP1R3B, C9orf72, CFC1B, SORL1, HOXA5, PPARA, CALM1, NME2, TRADD, CALR3, CLTC, KNSTRN, CCL13, CTNND1, MYOC, BMP5, SPINK5, SPHK1, SOCS2, SLC9A4, TRIM6, CBX5, CYP1A1, S100A8, DMD, ENO2, EOMES, SMPD1, DDI2, CLDN5, NTN4, CPS1, CASP8, FMO1, UTRN, MBTD1, DVL3, CNN2, RAB40AL, CD4, RAP1GDS1, HECW2, SLC24A2, PXDN, TTLL1, KCND3, SESN2, NR1H2, FER1L5, HSF1, IGSF21, STARD3NL, LHX1, PIGA, ATP6V0D1, COL4A1, EDNRA, BLOC1S6, ATL1, DNAJC10, CCDC62, FBP1, PATJ, CLCA1, DNMT3A, ZFYVE26, PRKAA1, ANTKMT, MSH4, MESP1, CFAP184, KCNJ5, RUNX1, RANBP2, ADM, MYO1C, CD86, NPR2, ARHGDIA, MED1, EMG1, CD55, BAD, CDKN1B, SUB1, BUB1B, CRBN, MLYCD, BDKRB2, GALNT7, KIF14, COL3A1, PDX1, RPL6, FZD2, GAD2, IL21, DCUN1D5, WDR47, SPECC1, SHH, FOXO3, CIDEA, HTR2A, SMARCD1, SCIN, HEXIM1, SERPINE1, MPV17, VTN, GOLGA4, OXTR, PLAAT2, MAK, NHERF1, METRN, IFNL3, CDON, UGT2B15, CST7, SPG11, DEFB124, KCNE1, ITGB3BP, DCAF13, TMEM38B, RIT2, EIF2AK3, TAB3, HESX1, CLIC2, CRACR2A, FGG, SLC22A11, DEFA3, PAGE4, CCDC92, PER3, COL17A1, EPHA3, CAPZA1, NLGN1, CAMK2N2, ATP5MC3, TRAPPC5, GCM2, CDC7, SMAD6, IL17A, OR1C1, ITGA6, PPARGC1B, GPAT3, HAND1, CLC, EIF3G, BIRC5, CDKN2A, PCK2, CC2D1A, NLGN4Y, CREB1, IL5, MED27, GNAT3, FBXL8, MFSD2A, TEX14, DLGAP4, HEMK2, MECP2, INS, UBE2J1, MAX, GPR171, TFIP11, TIRAP, TNFSF13B, BCL7C, ADSS1, DNAAF11, EFNB1, SNX18, MTMR3, ST18, MAG, ENTPD5, EIF3E, SCRT2, PTCH1, GATA4, COLEC12, PKD2, BSG, NF1, SRD5A1, MAPKAPK2, VSIG4, FSD1, PTF1A, LHX8, TLR9, P3H4, IKBKG, SCNN1B, CCKBR, CFAP100, PDE8B, HOXB8, ATXN7, DNAH12, BICRA, EIF4EBP2, MCHR1, GRIN2B, MBD3L3, SLC26A7, RAMAC, RAP1A, DTX3L, PPIL1, RECQL5, IFI27, NDFIP1, HSP90AB1, TWSG1, CLIP3, BICD2, EXT1, EPS15L1, NR1H4, TNS2, PSME4, UNC13B, STING1, PDE4D, IL17RA, TECR, COBL, PERP, CYP1B1, CA1, FYTTD1, HEXB, TSLIG3A, ELF1, WIPF1, ERLEC1, CLOCK, IL16, QSOX1, GPR3, NAA40, SOX4, LGALS3, IFNE, IL13, PRKAG2, ILF3, SNX1, VIL1, LRRC55, PIK3CA, MDK, STEAP2, JAK2, CNOT1, BCAN, MEI4, PSAP, GAR1, IDO2, GRK2, RBMX2, KCNH1, PDCD4, MMEL1, SLC6A19, BUB3, TYMS, CFTR, NFATC4, HLA-DRA, CHRNA7, CSF1, DCLK1, CYFIP1, TSPO, CDK6, WDR48, NSDHL, ATP6V1G1, LOX, CPA4, CCL1, YTHDC1, MRPL41, STX5, ZFP36, P2RX7, IL9R, BMP2, IL15, EXOSC9, CAV3, MED23, PTPN12, SUMO4, CYP11B2, PPP2R3A, AURKB, TPM1, NDUFC1, RAB11FIP2, CTNNA2, CDH3, XPA, RDH11, PTPN6, BBS12, TPO, ZC3H12B, DAXX, MSTN, CARTPT, NCSTN, PLN, MT-ND5, CWC15, HHEX, BRD2, EPC1, C1QL3, CASP1, EPO, BPIFB2, TRAPPC9, RGS4, CARMIL1, CFAP58, C2CD3, RNF217, ROPN1B, INHBA, JCHAIN, PHB2, ATP6V0B, KIF9, APOB, MIEF1, SNU13, GLRX2, CCL24, GRIA2, DTX1, NCBP2L, HSPA6, RBPMS2, NDST2, GABRP, RAP2B, MAN1A1, BTNL9, ATP6V1B1, SFRP2, MET, EGFR, XRCC6, BGLAP, HYAL2, FABP5, PROX1, CHTF8, DRD3, GLI2, PIWIL3, SESN3, CHP1, NR0B2, TSEN34, FSCN3, ZNF593, PLA2G4F, CD274, SLC8A3, CPAP, HTR2C, FXYD1, FNBP1, CTSZ, CPLX4, FCRL3, RIMKLA, CHGA, SYNRG, EIF1, SYT8, SLC20A2, OR1N2, CSF2, IMPDH2, SLIT2, SDF4, TARDBP, STXBP1, UBE2D3, IGHMBP2, PSRC1, CTDSP2, NOS1, TRPV1, TPX2, MAPK8IP1, RNF19B, LHCGR, GJA1, NCAPH, HLA-DQB2, DEPTOR, WRNIP1, MAPK14, SIRT2, ZDHHC18, LEO1, GSN, VEGFD, TAOK1, EGR1, INPPL1, IL1B, SUMO1, CBLN1, RASA3, OPRL1, SCN9A, EPHB2, MAP3K7, NHLRC1, CCDC85C, RBM4, MYDGF, PLEKHJ1, KCNA5, PEX13, EBP, JAGN1, HOXB13, TEX264, CD80, GCLC, PTPN11, FNDC4, RGN, SNX2, ROCK1, NOL3, DGUOK, IFI16, CALHM1, CDX2, USF2, TBC1D10A, BCL2, SOX11, BEX2, RBBP4, GPSM1, FLNA, PML, FBXW8, CXCR2, CAV1, SIRT6, RRAGD, NR0B1, CCL3, FOXF2, SRC, AZU1, TMEM37, RUVBL2, NPR1, SLC12A7, NDUFV2, PRDM8, MPPE1, USP5, IQGAP2, ATP2B4, LILRB3, BORCS8-MEF2B, DOCK5, PIK3R4, CRYBA1, CHEK2, HDAC6, BTG1, DLG1, SLC46A1, FN1, ASPM, SLC17A6, WASL, XDH, PTX3, PRRX1, DAZ4, CASS4, ALG10, ITGB2, SLC35A2, TMEM59, DUX4, PLD2, SENP2, ZFYVE27, ARHGAP8, SGPL1, EDN1, DUSP19, NHEJ1, SP8, GAL3ST4, SLC4A5, TCAP, NGB, RUBCNL, RAB38, GPR143, TREM1, TP53, CHAF1A, SOSTDC1, PRM3, CCDC39, SV2B, CACNA1G, FAP, EPPK1, IGF2BP1, SRMS, PPP1R35, UFD1, UCN2, CACNG5, SUFU, BTK, HLA-DMA, GATA3, RRM1, SOD1, PTPN2, POMC, USP54, IL6ST, KDR, CD248, GCKR, TRRAP, LBP, WNT4, CACNB2, MARCHF7, FOXF1, GNAI3, INPP5A, CERKL, PRKCD, CYBA, MUC17, HTR3E, CLK3, USP17L1, GPC3, FUT7, C3orf62, TEAD1, CACNA1H, GUCA1A, TCTN1, GPRASP3, KLF4, ATP6V0A1, TLR4, TBCE, ENC1, PARN, XRN1, ITGB4, ATP1A2, CROCC, RIPK1, PALM, RDH10, KEAP1, TRUB2, ATP2C1, SPPL3, CAP1, UQCRC1, MEF2C, ERO1A, PIGL, JAM2, FPR3, UIMC1, SHC1, EBAG9, F2RL1, TSPY3, ELOVL1, PLA2G10, CDK13, MCM2, ZBTB40, C1QBP, ILK, FLOT2, KCNJ18, PCSK6, TOMM7, EIF4G1, DLX2, H2BC18, B4GALT3, SEMA3F, RSPO3, C4BPA, PCMTD1, DMAC2L, CTSB, MAP4K4, NET1, KRTAP19-2, PPFIA1, SLC25A4, APPL2, CHRM1, PINX1, SF3B1, HGF, GFPT1, PCSK4, DDHD1, GPLD1, ATP6V0E2, CRH, VNN1, ATG14, SLC26A2, TRIM39, DNASE2, CEP19, HDAC1, MTERF3, SLC25A42, PTK2B, NDUFAF1, IMP3, CBX7, SLC25A6, SLC6A11, LDLR, PTGES, TLK2, NEBL, EXOSC6, GBP1, MAPK3, EZH2, BECN1, QKI, NUAK2, SLC6A4, SLC17A4, NR2E1, MPLKIP, IGF1, IL4, QRSL1, NFKBIZ, HLA-B, SPTAN1, FBXO45, MAFB, GRID1, ATP6V1C2, MSC, G6PC2, SPRY1, GHRH, NUP54, ZG16, KANK1, ITPR1, CENPW, CHCHD5, PRKCG, HNRNPK, PLA2G6, PLCL1, YTHDF2, GSK3A, PITPNM2, DYNC2I2, JAM3, KAT5, GRM5, SLC9A1, CDH5, HACD1, TRIM68, TPR, NKX6-1, BNIP3, SDC4, TICAM1, ERCC5, TGFB1I1, HLA-DQB1, STX4, ARHGAP1, BMP1, CDK10, MTMR14, MYH14, SIX1, JSRP1, KPNA3, STK11, KLHL12, CHST1, MYO15A, TNFSF13, ATF6, CAB39, NAP1L2, ASB2, TXN, SAMM50, ERG28, IL6R, PIP4P2, TRPM4, TENT4B, CALR, MUSTN1, CYP2D6, CLDN17, HK2, CSNK1D, CST3, PFN1, RPL32, OR2AT4, CCR2, SIRT1, EP300, LTBP2, COL1A1, CYP4A11, ZNF639, ARL4A, PPARG, EFNA5, CD34, CD74, TWIST1, POC1A, GNA12, RET, SMG5, ZBTB46, CDC42EP5, CDC6, ZNF423, RFPL1, RBPJ, CLNK, MBOAT2, YWHAE, NOS2, ATP2C2, EMILIN1, PDGFB, CYC1, RBP5, RYR3, HAVCR2, UCHL1, DNAH6, IFNG, LIN28A, CCNG1, TLE1, RNF4, CD200R1, HMGA2, PNPLA4, HSPB6, MAP4K2, GSDMD, KHSRP, SOX3, NEFL, PRICKLE1, TREM2, ZBTB20, BHLHE40, DEF6, PTPRZ1, MNS1, GML, CCDC154, EIF2S2, VCAM1, NRARP, IRF3, CHMP6, CPTP, SSRP1, ATP13A5, PLK2, ZC3H8, PRKDC, TSNAX, CCDC88A, CDH13, CHRM3, CAMSAP3, CDKN1A, ESR1, C10orf90, NRCAM, GCK, NSMCE2, POT1, CTNNB1, IP6K2, SNX3, HIF1A, BHLHA15, HPSE, KCNMB1, DLC1, IL6, KIAA0319, SCN8A, CACNA1D, CXCL1, CXCL13, HEPH, RECQL4, AVIL, MEX3D, SPI1, GTPBP1, KCNAB1, PYCARD, CLN3, SLBP, GGT1, NUP62, GZF1, DEPDC5, XYLT2, ILDR1, DDX19A, FBXW11, PKP4, DNAAF3, KLHL13, SMAD4, RAB29, MSH2, ATAD2B, SALL4, SP100, ERFE, NBL1, FRG1, VCL, SEC61A1, COLQ, HAS2, GPER1, PTPRS, SLC5A11, OPHN1, STK39, ZDHHC19, KCNQ1, CHEK1, RBM8A, LEFTY1, DUSP3, CHMP7, TRAF2, IKZF1, LRAT, IHH, GRIA1, PABIR1, MYH3, CYP17A1, PDE3A, DHX36, FOXL2, RHBDD1, MTMR8, IFRD1, CUL3, KDELR2, POMGNT1, ARRB1, CHMP4A, PRC1, RLBP1, LIG4, UPF3A, GLMN, CCNB3, HAUS6, LHFPL4, FLCN, RTN4, IRGM, TMOD3, COPS2, CLCN1, PALLD, TRIP11, PITX2, CUL1, LMBR1L, IL10, MKKS, NKX3-2, FCHO2, SEPTIN14, CCL2, SCN11A, BRSK2, SSTR1, PCDHB3, SEMA6B, DRGX, CDH1, DCTN1, NFKBIA, BMP10, NR2F2, HFE, RACK1, ESPL1, PDCD6, OGFOD3, ELAC2, KCNK4, UGGT2, CAPN6, GHRL, TJP1, DHX29, NDRG2, LPAR1, SHMT2, HSD17B8, ENTHD1, ATP11C, PPP3CA, AXL, RAD23A, NENF, BIN3, IRS1, ENPP1, TERT, CD47, MYPN, C1QTNF12, TRIM38, PSEN1, SEMA6A, NF2, NHLRC3, NEK10, EPHA4, TKFC, DUSP1, FGF2, CAPN2, PRKCI, FBXO4, GPR88, PCID2, SLC30A4, RBSN, NT5DC3, FZD5, SLC3A2, ATG5, PRKCQ, SLC18A2, F2RL3, RHPN1, NME1, MTOR, LZTS2, ATE1, PTEN, SDHA, CDC16, RBMY1B, TRA2B, NT5E, CD36, MYO1G, RAB1A, CEP97, AFG1L, NDUFS1, BCL2L1, TRPV6, SHANK1, SPART, KCNN2, DDN, KRT18, PPEF2, FLII, VPS16, NAA80, PRELID3B, CDKN2C, CXCL6, PINK1, MTRF1, CACNA1A, CATSPER3, BAK1, PDE9A, SLC2A10, IFNAR1, CHD7, PITHD1, CD22, HES1, SOCS5, EEF1AKMT4-ECE2, EP400, SYT11, PLA2G1B, PTGER4, CD28, PDGFA, MUC1, PNPLA8, SLC30A7, DPPA3, NUP160, HADH, CCL5, MCAT, COL5A3, SEMG2, AUNIP, ARPC5L, GRN, STX3, MPP1, NRP1, RBMY1J, MAP6D1, CHRNA1, APOBEC3C, RIF1, RPL11, CREBBP, DOCK10, TAF11L8, SKIL, GCFC2, MAP3K20, TUBA1A

Column: peerj-13-20467-s006.xlsx-c5_go_v2023_2_Hs_symbols-Unnamed_123
Genes (1291): RPL23, GPNMB, HSP90AA1, SPOCK1, GPR55, CDK2AP1, MAPK1, RCC2, RACK1, COL4A2, BRIP1, TRIM6, GSK3B, PCID2, TYK2, IFNG, CCL19, RAP1B, TEN1, OR9Q2, RRP8, RS1, BDNF, TNFAIP3, ERLIN1, IL10, TRPV1, NGF, COPS3, SLC5A12, BSN, HDAC6, S100A10, RAD51B, PTK2B, CDH15, EIF3H, PBK, RETREG3, EIF3K, MRPL42, CWC22, CD276, GDI1, ATF6, GCAT, MAP7, GRIA3, STXBP3, PEX19, DLG1, MCM3AP, ALDOA, CRYBG3, HACD2, SEC24B, CRTAP, DYNC2H1, MTMR9, UPF3B, GADD45A, KAT2A, BCL9L, PLCL2, FLVCR1, ERCC2, CHRNA7, S100A9, CCND1, PCLO, COMMD1, NCK1, INAVA, NPAS4, COLEC12, PLEKHA4, DIP2A, MUC3A, VPS18, MNAT1, MAPKAPK3, RIMKLB, CD226, SSTR2, ATP11A, CALHM2, SEMA6B, ATP5ME, KCNN4, CD74, SRF, CYP2D7, SFRP4, ARL2, AFG3L2, ETS1, DOCK8, NME2, MYO3A, SYAP1, NMD3, RALBP1, BPNT1, CFAP157, NDUFAB1, SLC25A5, ERG28, SLC6A20, ARAF, VBP1, CERT1, NUP58, UGT2B17, CDO1, CDC20, P3R3URF, SUPT16H, ULBP1, KCNAB2, EIF6, RANBP6, PDCD5, PTH1R, PIWIL4, BMP10, ZC3H11A, TGFB1, NRARP, HMGB1, XCL1, CCL5, SYT7, KLHDC2, CDK1, EPG5, CACNA1C, CSDC2, CYP4F11, CXCL10, CD177, HAUS7, POU3F4, SOX17, FBXO38, CHRNB2, EP300, ITGB4, TG, CDKN1A, EXT1, THEM5, FBXO42, PTPRO, GATAD2B, STK11, NEDD9, TOP6BL, NKX3-1, ETFB, RYR1, NR1H4, B4GALT4, GUCA1ANB-GUCA1A, DPYD, SLC5A3, GREM1, MAPK11, PPP2R3C, IL12RB1, GABRA4, DRD1, PHAX, KCNJ2, PRDX1, SLC39A12, STARD4, CD6, CALCA, RECQL5, HEXIM2, IGF1, VLDLR, CHI3L1, KIR2DL4, KANSL1, PIN1, CIDEB, USF1, NKX6-1, PDE4A, FAT2, DRD4, LILRA2, DUSP22, NDUFAF5, CATSPER4, ADSS2, USH1C, HFE, PLAGL2, NKAP, ARHGAP9, RAMACL, WNK1, CLU, BPIFB3, KDM1A, RUFY4, GOLGA5, LPAR3, HDAC4, ENO3, PDPK1, CDKN1C, NFE2L2, GRK3, CD27, IGF2BP1, MTOR, BAG1, ATM, ATF1, NFKB1, PSAPL1, TREM2, MMP1, BMP2K, PIK3R1, FERRY3, SRPX, JCHAIN, NACA, TSC1, NDUFV3, CEP85, ARHGEF12, ZRANB3, TJP2, PI4KB, MBTPS1, RGS2, IL15RA, SYK, CD44, HLA-C, CCP110, UGT1A1, ATP6AP1, PALMD, CHUK, SEMA5B, EBI3, CD58, H2BC10, IL1R2, NOP56, KIF15, CRAT, CST4, XPC, SLC43A1, UQCRC2, CD200R1L, EPB41, TIAM1, MAP1A, CHAF1B, BCR, GRID2, POM121, CACNA2D1, YY1, RNF6, SLC8B1, HLA-DMB, PKD1, CNOT2, CD5, KCNE2, CYCS, DYNC1LI1, NDST3, SEC61A2, LCP2, NUS1, GBF1, BMAL1, SHANK2, EPS8L1, TRIP4, KLHL20, PTPRB, CCL2, CDH4, FOSL2, FGFR2, BYSL, PITHD1, MED15, HOXB6, ERCC8, CYFIP2, CD9, F2RL3, MTRF1L, PRLR, YWHAG, AQP11, ATP6V1G2, LMNA, LLGL2, TENT5A, PEX5, CD83, ASCC2, JAGN1, SDHA, TRIM54, HAND2, ERBB4, CASP2, IFNAR2, REST, GPRC5B, RHO, SERPINB13, GHR, OR14A2, RUNX3, BMP2, CAV3, SAV1, CNN3, CTSL, DCAF13, DSTYK, NPC2, HLA-E, NEB, ATP6V0D2, RPE65, KCNJ6, CDC42SE1, SPMIP6, UBQLN1, RBP7, NPPA, GPRASP3, SMARCD2, RBP4, SCYL2, DHX30, NCF1, DPY30, DNAJC3, NCAPH2, TTC8, TRIP11, SLC47A1, SEMA5A, LDLRAP1, CTNNAL1, TXN, FTCD, KANSL3, DAB2IP, SLC6A1, KIFAP3, CCN1, DLX4, BTK, HIF1A, CYRIB, EGR2, UCN3, PON1, ETAA1, SORT1, CREB1, ZC3H12A, PTPN11, COX7A1, PICK1, CD3D, BAMBI, PACSIN3, CHRNB4, RAE1, HYAL3, STX4, CLN5, MAZ, SH3BP4, DMPK, ZC3HAV1, POTEE, CRACR2B, RAB3GAP1, TWIST1, TNFSF4, INPP5B, IL21, RIPK2, PSMD10, SYBU, RPS3, PTN, GCSAM, BICD1, STK3, DHX36, CYP24A1, MYO16, AZIN2, ATAD1, TIPIN, SCARB1, CTSD, BBS4, SERPINB9, RTN4R, HSPBP1, VDR, MDK, TRAF6, PRL, LOXL3, CELSR2, PRICKLE1, DEFB130A, IL5, BNIP3L, CDX4, HAUS1, SERPINE1, CTSC, EFNA1, CCDC88B, SPON2, CA10, GALNT8, RAB35, ARPIN, CDH23, LEMD3, DNAH14, LILRB4, MED30, SLC19A1, QTRT1, NT5DC4, DNASE2B, RIMS1, UCN, ATP6V1D, SYNE1, SURF4, RORA, PPM1D, SPA17, PLK3, IL27RA, GSTM2, TAF11L9, GORASP2, LILRB2, LEP, SRSF1, FIZ1, NETO1, PCDH9, TNFAIP6, PTAFR, BHLHE22, SGPP1, NCKAP1L, PNPLA5, VWC2, CACNG7, ALG10B, PSEN2, KCNE1, ATP6V1A, VCL, PKD2, SPDYA, NR4A1, MYF5, DUX4, NHLRC3, TRPV5, TPR, CDY1, CCR2, STIL, MEIKIN, UQCRHL, TPH1, TBPL1, TPPP, TREX1, BHLHE41, ARHGAP33, RPL11, WNT3A, ITPKA, CHCHD6, NISCH, MIF, LEF1, GFI1B, USB1, PCDHB4, TEAD2, HTR2A, KNG1, CCDC13, APOBEC3D, HNRNPAB, DNAJC11, ATG3, IFT20, CORO1A, HDGFL3, HYAL2, ATP12A, CDC73, F2RL2, F2, TSEN15, SRI, CHMP4B, CD81, DCBLD2, CAMKK1, GCLM, XIAP, ELK3, SLC8A1, HLA-G, FBXL13, OR1D2, PTK2, EIF4G3, ZFAND2B, EPPIN, PTGS1, SLC6A12, NLRC4, LEMD2, SMOC1, DENND10, UBE2S, CHRNB3, SLC12A8, PTH, FOLR1, DTX3L, NLRC3, KCTD13, EBP, MCM3, SPINK5, PTCH1, MAD2L1BP, SLC16A13, TCIM, CTDP1, RTCB, NLGN1, CPEB3, GEMIN2, CASP4, CASP1, SYT12, SLC22A6, OGT, MSRA, GCLC, CYLD, IL1B, CALU, RHBDD2, SPINK1, EFNB1, CD86, KCNB1, LDLR, SLC26A6, PIDD1, TMEM109, TNKS, NRCAM, C2CD2L, GFPT2, PPARD, FHL2, MSH5, PER2, MTMR2, SEPTIN4, TMEM59, NSUN5, GRIA2, GRIN3A, MGLL, NRN1, SEMA3E, BIRC7, IL4R, VSIR, ELF3, UNC13C, CALR3, BICD2, ATP8A2, IL4, MAPK8IP1, IRAK3, NFATC2, SEMA6C, RIOK2, FZD9, MAN1A2, PPIL2, ORAI1, CEP20, UCK1, HPS4, STK16, PIRT, FCHSD1, PSMF1, TOMM70, LHX9, EZR, FASLG, HOXA11, DTX4, P3H4, MAPK8, ADPGK, GPAM, STC1, ATP6V1B2, GNAL, SMG7, NIBAN2, BRSK1, CRHBP, MAP3K7, TP53, MAP1B, CCM2, IMP4, USP1, SPHK2, FOXG1, HLA-DRB1, NEK10, PDLIM7, STAT5B, CFAP184, KDM5B, TARDBP, MFSD2B, NPR2, CHMP6, CACNB4, ZFP36L1, FBXO10, RBMXL1, MBOAT7, EIF4G1, MYH15, NDUFAF2, AVP, GPR37, PDCD6IP, FURIN, SLC26A1, IRF8, INCENP, NEK2, DR1, PANX1, GJA5, FERMT1, GPER1, GRTP1, IL7, GSN, RPL34, DDX11, SMPDL3B, SLC2A9, SYT4, SOHLH2, MAP3K14, DNAH7, NCOA1, NDST4, MERTK, TRPC4AP, CSNK1E, NKX2-3, GFI1, FTSJ3, GATA1, PTPN22, MNDA, ZMPSTE24, INSIG1, PDK3, GPAT4, CELA3B, LCK, SLC35A3, METRNL, REC8, RAD23B, TRPM5, IL18, RDH12, DNAJC15, FXYD1, MAPK14, LSM1, TYW1, CAV1, USP33, ARHGEF5, ENDOG, CDX2, CCL14, DNAAF4, INPP5F, SLC9A2, IL17RC, VPS25, CBLN4, B2M, TBC1D32, BDKRB1, PTPN13, NOS1, CLPTM1, SPTB, C2CD3, VCP, TREML1, RAB21, THRAP3, DCC, SLC2A6, XG, RAB27A, RAB26, GABRQ, PTGR3, ITGB5, AVPR1A, SLC26A3, FTO, PPM1F, MSTN, CTDSPL, ROCK2, YIPF6, INHBA, RAB11A, FFAR2, KMO, IL13, GRM5, HAPLN3, SCNN1D, PPFIA2, IL23A, RAB40B, TERT, MSX1, EDN1, SULT4A1, TTL, PRKCE, CFAP65, SLC26A8, ZDHHC19, MEGF8, HAS2, MTM1, HDAC1, CDKL2, P3H1, PPARG, PKDCC, CNOT1, TMED10, CAPN7, IP6K3, SNCA, SV2C, CASR, GCNT2, KCNS2, CDK14, MIEF2, CHMP4A, VHL, PER1, CSNK1D, TCEA3, M6PR, RFX6, SPI1, SUN2, RAB29, TXNRD1, CAST, NT5C1A, CLDN34, NR1D1, GRIK5, GHRL, SNTA1, PPP1R12B, EIF4A3, MAPK8IP2, LARP1, PFN2, KCNQ4, GPC1, LY6G6D, ATP2C2, FCHO2, EPHA4, CXCL8, CDKN2D, CRYGB, USP17L10, PLAAT3, RGN, IL17F, PIK3R4, TNF, SKOR2, NMB, RFPL2, NDRG4, BMP7, PAX6, BID, UNC13D, NSMCE3, DENR, SP9, DDX3X, ECT2, HGF, CAP2, HIPK2, INPP5J, PTGES3, MC4R, BCL2L2, CCDC198, SHLD3, FZD6, TAB1, IFNL4, DNAJC1, BORCS6, PRKG1, JMJD1C, MCM2, TPM1, TRAF4, PITPNM3, CYFIP1, CTNNB1, SOX4, USP6, LATS1, FBXO8, OR2B11, ICAM1, HMGB2, IFNL1, AURKA, SNX30, MLST8, SIRT6, BMPR1A, NR1H3, BTRC, MAP1LC3B, SLC16A1, SLC31A1, SMG1, HLA-DRA, TACO1, GATA6, SLC9A5, HNRNPL, HSD17B10, PRKN, HNRNPU, PDGFB, CLN3, ERAL1, CHD1, GPR61, RDH10, SLC17A7, EPC1, ITGB3, TLE2, CCR10, HIP1, AP2A1, ATP6V0C, RPUSD2, PLCG1, CRLS1, CBX8, ARTN, FBXW7, ZNF106, FOLR3, NAGLU, C3, ASIC2, NDUFA12, KPNA4, CENPS, ATP6V0A4, NOCT, MT3, NAB1, AKR1B1, MTERF4, OSBPL1A, SPPL2C, TICAM2, TAF9, EMD, CARD9, CRY1, CLCN2, CCDC88C, CLIC3, HEXIM1, CLASP1, SPTBN4, PKLR, ATP5F1A, ZNF488, CPTP, IL6, CHRNA10, USP50, PARP1, CCL25, NAA50, NDP, TKFC, CD8A, CDKN1B, FOXJ1, FSIP2, DUSP4, IQGAP3, CCR3, TEK, C4BPB, WNT11, IGF1R, CLEC4G, KCTD10, CCL21, PCMTD2, IREB2, ARL4C, ITGB1, SH3GLB1, CAB39, POLH, HVCN1, KDM8, U2AF2, CMYA5, FIBIN, EIF2AK1, SRPK1, GSKIP, RNF20, KLF2, SDHAF2, CLDN4, NUP37, ELN, CASTOR1, GPC3, LRP3, SCN1A, TRIM72, ATP1A1, LRP4, BEX4, RPL7, COL9A2, MED24, COL6A3, STAC3, CACNA1I, PRKCZ, RMI1, WNT5A, KCNQ1, CHMP7, NUCLEOLIN, SMARCA1, IFT80, BCCIP, SELENOS, CIB1, MAL, MEF2C, GTPBP10, CTNNBIP1, DNAJB11, ENG, RAP2C, KIAA0319, ROBO1, NDUFC2, NAP1L3, PDE5A, CLN8, ERBIN, EIF3L, BMP6, CLOCK, ATP6V1E2, MATN1, CDC14C, KDELR1, EPHA8, BICRAL, GHSR, PCK1, STX12, HCAR2, FBLN5, GUCY2D, CXCR5, TTC36, OTC, BST2, SLC4A9, GPR173, FFAR1, CXCR3, CFAP107, FGF2, CHKA, PREPL, RUVBL1, NR2F2, NRBP1, CC2D1B, KRAS, CLC, THRA, TIGAR, MTCH1, SEMA3G, CPA5, HSD3B7, FGF12, CAPN3, DET1, APOC2, RAC1, CUL7, CD40, DDHD2, RPS18, SUMO1, C1QTNF8, CAPZA2, PIGB, FAP, LRP5, FANCD2, INPP5K, REV3L, KIF4A, MBD3L4, SLC9A4, FLRT3, FYN, HCK, TTYH1, CACNA1B, FSHR, EGR1, TUBB2A, SNX12, SLC1A2, DENND4C, SYTL4, TAF1, CAMK1, CALM2, FUT8, CUL2, PM20D1, SMAD1, NSUN3, MT-ND6, CCNA2, CDKL5, BTBD7, YJEFN3, EXT2, HAS3, PTPN2, DLC1, EOGT, TLR3, SOD1, CSF3, TSPY4, RBBP7, NOS2, MYH4, DAZAP1, RAPGEF4, COL6A1, P2RX4, SYT1, KNTC1, TOM1, BLOC1S2, METTL23, GLI3, EPC2, DHCR7, CCDC40, FLNC, ITGA3, PICALM, CTSE, PLAA, NDUFS2, BUB3, KRTAP19-3, CAT, KDELR3, CBX6, SLC25A47, IRS2, TNFRSF11B, FNBP1L, DPEP1, MTA3, HINT1, WDR19, CD22, EXTL3, ECM1, TENT5B, SLC4A7, CHST10, IFIT1, SDK2, SCUBE3, HHEX, ITGA4, CYP17A1, PRCD, GSK3A, DUS3L, CFLAR, MYCBP2, PPP1R3C, YTHDF3, YEATS2, SLC18A3, SLC25A33, DCAF1, CHERP, MAP10, SOCS6, GAL, ZDHHC2, AZU1, STAG2, LAMA5, PKHD1, LAMTOR5, PPARA, LIMK1, FOXN4, OPN1MW2, DYNC2LI1, KANK2, ARHGAP12, SPRY2, CRYAB, DHX58, ZC3H12C, PTPN6, SNX4, ITGA1, KCNK6, ELOVL2, SIX1, BRMS1L, DPP10, PRKCD, GCDH, MARCO, CTNND2, GPR35, ATXN7L3, HNRNPA1, CYP1B1, SMPD3, OTP, CTSK, TTLL3, SERINC5, FOXF1, TNP1, TFRC, CPHXL, TBC1D21, P2RY1, CRK, EIF1B, RGMA, NDUFB1, CCL3, PPP1R9B, PPP2R3B, MMP14, HES5, ZIC1, SIVA1, MCOLN1, CERS2, FOXN2, IGSF9, LCE1A, CNTF, COL18A1, SLIT3, FERD3L, MYOD1, GIT1, DMAP1, FOS, NRP1, ZNF675, ERCC6, HOXB9, BANK1, TPCN1, UMOD, CPEB4, FSTL3, RAB10, SLC22A1, PROC, CLCA2, PLA2G1B, RHPN2, ERP29, DEPP1, C10orf90, NT5M, TEX11, PLAT, GNAZ, OOSP2, PPP4C, POC1B, DDX20
